Paper: PMC10253471
Source: Rummagene, which extracts columns of genes from supplementary tables. Genes are given as human symbols even where the study used another organism, and not in the table's order.

Column: ijms-24-09415.nxml--GeneMania_Benzene_Network
Caption: information flows (connectivity) along the networks were evaluated (Figure 4 and Figure 5 and **Table 3**)  Most relevant nodes for Benzene and Malathion networksSymbolKLF4SERTAD1IL8JUNKLF6MT1HString MalathionHRASSTAT3
Genes (8): HRAS, MT1H, KLF6, JUN, CXCL8, SERTAD1, KLF4, STAT3
